Paper: PMC5766155
Source: Rummagene, which extracts columns of genes from supplementary tables. Genes are given as human symbols even where the study used another organism, and not in the table's order.

Column: gkx645.nxml--Locus
Caption: analysis with a different GC-content in the range of 42–58% with a length of 8**3**  Loci for WGA quantificationMETF IIBDNFKRASIL10RAPPARG C1AALBCKMMBCO1APOA2ADIPOQCYP1B1NBPF3EGFRBHMTMTHFRF XIALDH1L1ERBB2PER2
Genes (17): ADIPOQ ALB ALDH1L1 APOA2 BCO1 BDNF BHMT CKM CYP1B1 EGFR ERBB2 IL10RA KRAS MET MTHFR NBPF3 PER2
